Gene lists read by software from the paper's tables and supplementary files (Rummagene). Names were converted to human gene symbols, whatever the organism studied; row order is not kept.

Genes (14): ALPL CA2 CASR CLCN7 COL1A1 COL1A2 CRTAP CTSK LRP5 OSTM1 P3H1 PLOD2 SOST TCIRG1
Column: ar2479.nxml--Gene
Caption: attempts to identify osteoporosis genes. Monogenic skeletal diseases affecting BMD are summarized in Table **1**  Major monogenic high and low bone mass syndromesCOL1A1COL1A2CRTAPLEPRE1PLOD2CA2TCIRG1CLCN7OSTM1LRP5SOSTOPG (TNFRSF11B)RANK (TNFRSF11A)ALPLCASRCTSK

Paper: PMC2592817
